Paper: PMC9358040
Gene lists read by software from the paper's tables and supplementary files (Rummagene). Names were converted to human gene symbols, whatever the organism studied; row order is not kept.

Column: fimmu-13-922654.nxml--Gene
Caption: modulated the expression of several genes involved in tissue remodelling and expansion processes ( **Table 6**)  Remodelling associated genes significantly modulated by 12-weeks intervention with LC n-3 PUFAs in normal weight and individuals living with obesityGene IDFAM101AFOXC2POF1BKIAA1644FBXO40TGM2PROK2MAB21L1TDRD12DACT2
Genes (19): ANGPT2 DACT1 DACT2 EGFL6 FZD1 FZD2 FZD5 FZD8 GDF15 LEP MMP12 MMP24 MMP7 MMP9 TCF7L2 VEGFA WNT10B WNT3A WNT5A

Column: fimmu-13-922654.nxml--Unnamed_0
Genes (10): DACT2 FBXO40 FOXC2 MAB21L1 POF1B PROK2 RFLNA SHISAL1 TDRD12 TGM2
